Gene lists read by software from the paper's tables and supplementary files (Rummagene). Names were converted to human gene symbols, whatever the organism studied; row order is not kept.

Genes (8): ESR2, ESR1, COL1A1, CCN2, PGR, SMAD4, TET3, SMAD7
Column: Table_1.docx-1-mRNA_targets
Caption: evaluated using the delta–delta CT method (28) with the set of primers described in **Supplementary Table S1**  Click here for additional data file

Paper: PMC10587403
